Gene lists read by software from the paper's tables and supplementary files (Rummagene). Names were converted to human gene symbols, whatever the organism studied; row order is not kept.

Genes (24): AFF4, ANKRD11, BRD2, BRD4, CREBBP, CTCF, EP300, ESCO1, ESCO2, ESPL1, HDAC8, KMT2A, MAU2, NAA10, NIPBL, PDS5A, PDS5B, RAD21, SMC1A, SMC3, STAG1, STAG2, TAF1, WAPL
Column: media-6.xlsx-Table_S5c_For_Fig_3e_Perturb--Table_S5c_Key_gene_lists_for_expression_analyses_Cohesin_and_related_genes_for_analyses_of_Perturb-seq_data
Caption: Statistical analyses were conducted in R. Key gene lists are in **Table S5**

Paper: PMC10557843
